Paper: PMC2699410
Gene lists read by software from the paper's tables and supplementary files (Rummagene). Names were converted to human gene symbols, whatever the organism studied; row order is not kept.

Column: v1.xml-Table_2-CYTOKINE
Genes (6): HBEGF, IL6, IL4, IL1B, IL10, IL13
